Paper: PMC9253692
Source: Rummagene, which extracts columns of genes from supplementary tables. Genes are given as human symbols even where the study used another organism, and not in the table's order.

Column: fcell-10-887533.nxml--Protein
Caption: the Lys204 site. In addition, this study described SENP3 to mediate the reversible process (**Table 3**)  Summary of human inflammasome other less common PTMs. In orange are represented residues non validated by recorded in PhosphositePlus whereas in green are validated residuesAIM2NALP1 (NLRP1)NLRP2NLRP3NALP4 (NLRP4)NLRP5NLRP6NLRP7NLRP8NLRP9NALP10 (NLRP10)NLRP11NLRP12NLRP13NLRP14NLRC4Caspase-1Caspase-4
Genes (13): NLRP8 NLRP11 NLRP2 NLRP9 NLRP5 NLRP6 NLRP13 NLRC4 NLRP7 AIM2 NLRP12 NLRP3 NLRP14
